Paper: PMC8636260
Gene lists read by software from the paper's tables and supplementary files (Rummagene). Names were converted to human gene symbols, whatever the organism studied; row order is not kept.

Column: 41417_2020_283_MOESM13_ESM.docx-0-Genes
Caption: the HPV− group. No common genes were shared between the two groups (Supplementary Table **12**)  Supplementary Table 12
Genes (7): BAIAP3, FUT1, GOLGA6L4, GOLGA6L6, KRAS, NDN, PIK3CA
